Gene lists read by software from the paper's tables and supplementary files (Rummagene). Names were converted to human gene symbols, whatever the organism studied; row order is not kept.

Genes (401): IRF1 BDH1 ATF6 RTL10 SRD5A1 SMC1B PAPOLG UBN2 LUZP1 VPS50 HIPK2 PTCD2 FAM20B SSH3 PTGS1 SMU1 RILPL2 TRIM68 RTN4 PRLR ARHGEF38 FAM227A GYPE AFF4 RNF25 APOLD1 PDZD2 EXT1 TBL3 SPG11 TMEM92 GABRQ LCOR OTUD7A POLK RAD18 SAMD9 MKRN3 EPHX2 RNPEPL1 TIMP2 PPP3R2 PC SV2C RNMT TET2 CLSTN2 CCAR2 ZNF585B TMEM41A SLC20A1 LILRA2 KLHL36 SDR9C7 SF3B1 ANO6 TXNRD2 IFIT1 EPM2AIP1 CFLAR CES3 GPR37L1 DDX10 C9orf152 ZNF766 ZPR1 MEX3C ST3GAL2 PROM2 CBL VMA21 SMUG1 WDR97 SLC39A14 TRAPPC5 LRRC55 PRKAR1B MYO6 FAM78A RPS6KA3 B3GALT6 GRM4 LAMTOR3 TYRO3 CLCN6 DFFA NFATC4 CD209 AP4B1 PSD4 FZD3 HOMER2 IYD GAREM2 DCSTAMP WAC PPP1R13B DSC2 MYSM1 RCHY1 NOD2 GPT2 PROX1 TIMM8A HS3ST3B1 C17orf107 C11orf87 SEMA5A OR7A5 C8orf34 NUMB PLCXD2 PDP2 TRIM8 DUS2 TMEM170B ACSM6 KRT80 ZNF141 IREB2 POU5F2 MED22 GCK MICAL3 ABCC6 SF3A2 CEP41 RPL14 GPR108 ST13 TRIM59 SHISA9 PTPN14 CLIP2 PSMC3 GRID2 SYTL4 COG8 TMEM127 STXBP4 LRRK2 NDE1 SRP19 ITPA GSTM4 LRPAP1 MAP3K13 ZNF275 MAST3 PANK3 FMOD SP1 HDAC11 GSG1L ZNF445 ZFP90 RASSF2 SON DNAJB7 IGDCC4 FBXO2 HELB KRABD3 INTU YKT6 TOB2 GAPVD1 NSF KCNJ6 OPRD1 ODAPH CNR2 ADH1B NPSR1 PREX2 NHSL2 SEMA4F B3GALNT2 ZNF74 RMC1 ST6GALNAC3 FCRL1 EIF4E GNPTG NTRK3 SKI HDIP1 HBA1 RNF123 TCF7 SOX5 BAIAP2 RPS6KL1 RORC DRC4 ARL10 LASP1 CYP20A1 ZNF284 APLN RSRC1 BCL2L13 ZNF483 ATF7IP NPLOC4 ZSCAN25 RHOBTB1 SYN2 ITIH5 LTO1 BLOC1S5 LHX9 SLC30A6 SCAPER NLE1 IL1RAP RPAP2 ZNF587 PODXL GPATCH2L COX17 WNT9B CYB5R4 CREG1 STOM TIMM10B HAAO PAPLN DCLK1 ZBTB24 PRR14L CLOCK BNIPL PLEKHG3 ARHGEF10 DESI1 GVQW3 DECR2 ASB6 OR5D3 RAB11FIP5 GRPEL1 TIGAR ECE2 GYPB MEF2A TBX5 FAM169A SNX24 MPI SPSB2 EFTUD2 NLN ABRAXAS1 ZBTB20 SACK1C NOS3 HADH ZNF619 PCDHGB6 FAM53B KCNG3 TMEM170A FOXR1 ABTB3 MGAT5 NEDD4L FANCC FRS2 CD48 MATN1 PPT1 LPAR3 PPP1R7 UTS2B IKZF2 HLA-F MUC20 PHF20 NSUN4 PRTG SNX22 RIBC1 ACADL GLG1 SPRING1 RIMS3 SIDT2 PIGN TJAP1 USP7 CCDC144A ZNF169 CSRP1 RNF183 PLIN5 PLA2G4F ZNF805 FCN1 ORC4 LIAS ABHD15 SATB2 ELAPOR2 KIF1B CNMD ESCO2 ZC3H12C GSTM3 PRELP KCTD14 TFCP2L1 LATS2 VPS35 RHBDF1 PDK3 MED13L RNF144A RPL18A TRAM2 DDX19A TMA7 FAM237B ING4 SLC60A2 BCAS3 FAM120C SEZ6 CCDC71L FSCN3 TSPYL2 GALR1 FAM135B PPIP5K2 ARHGAP18 SPOCK3 FGF10 CTSH SUSD6 CXCL12 SPCS1 STX7 DTD1 DEFB106B CWF19L1 LYNX1 GSTCD PSPC1 TBX19 DCBLD2 PML TBCE USP28 TMEM213 MTF1 ANKRD33B CAND1 BSND TAL1 UBXN7 TAF1B OR8G1 SERTM2 CALCB XPO6 COQ8B PSMD5 GDF7 TSPAN16 MIXL1 RIGI GCSAML REXO5 STX12 PLCB1 HAPLN4 GABBR1 RTTN AP5S1 SYDE2 MZT1 MGAT4A GLI3 SIN3B SIGLEC6 ANAPC11 TM2D1 FNDC4 ZNF641 SLC8A3 ADSL KAT6A ACAP3 PEX26 RND3 TMEM151B CRAMP1 NADK CDC23 ECEL1 SLC2A5
Column: media-9.xlsx-GENE_all-Ov_miRNA_EV_1
Caption: the total 64 miRNAs identified, 50 had targets commonly predicted by all three software (**Supplementary Table 7**)

Genes (789): H3C10 VAV3 MEF2A DDI2 AK4 PTGFRN KMT2C CLSTN2 RAB9B DNAAF4 INTU PAX5 RSBN1 NECTIN2 MEIS2 TRIM59 NF1 PNO1 SLC5A3 PRTG RUBCN TM2D2 SERTM1 LGALSL TRMT1L DEPDC4 DNAJC10 IRF1 MID1IP1 PITX2 FEM1B GSG1L ZIK1 CHORDC1 UTP4 REXO5 ZNF736 CD28 MDGA2 RALA PLCXD3 NUP58 TECTA ACSM2A ODAPH C2orf80 MME FAF1 METTL4 SPRED1 ATP13A3 ATF6 EMG1 CHD7 CUL5 RASAL2 HADH SIN3B DDX60 MTAP LRRC55 VPS39 ZIC5 ZNF573 HRH4 RSF1 STK24 KRT80 ZNF706 OAS2 CNTNAP4 DCAF11 KDELR2 TPD52 ILDR2 HHIP OR4K5 ADCY6 ZBTB21 TNFAIP3 TM9SF3 EDNRB BOLA2 ZFAND4 ZNF35 TIMM8B MAP2K4 NDUFS1 GSTCD CMKLR1 NBN CIAPIN1 SLC1A2 BTRC BLOC1S5 PPM1B PPM1L RABGEF1 SLC35A2 FKBP15 STK33 PEX26 LRRC36 SLC5A6 KCNG3 ZNF284 LRRTM2 KDM5A RIGI MTCL2 FTO MBNL2 KPNA4 SAMD12 PRKRA ZNF738 PTPN1 EPM2AIP1 RPS3A CDK1 STOX2 CPN2 MTUS2 RAPGEF5 DDX31 AKR1D1 DHX8 RAB3GAP2 NSD3 ENAM CCDC59 DUSP6 SLC24A2 VAPB THAP9 SPRY4 RAD18 PRSS8 IPO11 MMGT1 ACAA2 TSLIG3B SSH1 RIMS3 INSYN2A DPY19L3 LCP2 IL1RAP DMD UBE2K MS4A14 CHRNA7 SUFU SLC6A6 NOD2 HSF5 TP53INP2 YWHAE DCBLD2 NSFL1C CCNT1 RAB6B PAXIP1 PHF21B NDUFC2 SYNCRIP WDR7 PDZD2 PPP6R3 INSC DDHD2 RETREG1 PURA SPARC ATXN3L TTBK1 OSBP2 ERC2 GCH1 VPS54 BTN1A1 SIK2 ZNF141 DPY19L2 SKAP2 KCTD20 CHST4 KRR1 WAC FAM133B LRRC28 PALLD A1CF COL5A1 TNS1 TMTC2 HELZ FZD3 RASGRF2 CUZD1 PPP1R12B ATP11C FAAH MRO NXF1 NXPH3 NEDD4 CACNG4 PARP1 LBH GLI3 FRA10AC1 PTGFR PDHX DNASE1L3 GLB1L PSME2 ZFYVE26 NUDT3 ELAVL2 SLC31A1 NBEA ZNF445 ZNF662 RGS8 MRPL42 MET WBP11 UBN2 FBXO43 CCDC92 KRTAP24-1 SV2C POU2F1 NOS1 GPD2 RASA1 ZNHIT6 SLC43A2 SIRPA ZNF512 SNRNP48 SSU72 TMEM67 MYO5A HDAC2 ALG11 SP1 PDP2 DPYSL3 BACH2 RND3 PRX NDUFAF4 ZNF678 BAG1 APBB2 TP53INP1 ZDHHC18 PCMTD1 NCOA4 FNDC5 PHF12 RNF144A MATR3 SLC30A6 CLOCK KRABD3 ABLIM1 PCDH8 EIF4E3 TBC1D22A DHODH POFUT2 CSMD1 PLP1 NFIC DIS3 STK40 FGF10 VPS53 RIF1 CLASP2 TMOD2 KCTD21 NFATC3 CCNDBP1 DYRK1A SERPINB8 CHIC1 VAMP4 CERS6 COL25A1 PIK3C2A BTLA SPSB4 KNOP1 EIF5 ZNF641 ATRX COPS2 SH2D1A SGMS1 EIF5A2 MPI PPP6C SUPT16H WDR5 PPHLN1 KRTAP13-4 TPGS2 ALKBH5 SEPHS1 FGF14 SSTR2 UBXN10 ZNF302 KLF13 TBXA2R ZNF506 CFH TBX19 ZSWIM6 TMEM218 EPHA7 SIRAL2 CKAP2L ELAPOR1 TRAPPC8 GID8 CREG1 TAL1 MAP3K14 CLK3 DGKI RBM23 CPSF2 SYNC BICRA SYDE2 POLA2 SLC30A7 PRM1 TRIM52 C14orf39 GNB1L RNF114 MAP1B GCLM TMEM255B PRDM11 STARD13 ZNF740 INPP4B C19orf12 MAP3K1 MORN3 CC2D2A KIF1B PDAP1 PPP3R2 HYKK RRP8 RAB21 PRKAR2A FNDC3A HCN1 YY1AP1 ZNF74 EPC1 ADAM10 PHF8 OXSR1 FITM2 SLC2A4 MAPK8 UGT3A1 SRD5A1 SERPINI2 WNK1 EHBP1 AGO3 VTI1A ACADSB LOXL4 CEP250 GRIK3 XKR6 TNRC6B FGF7 FAM53B TMEM151B SCN9A PAX3 YTHDC1 PCBD1 GCNT4 RAB5B STX8 PLEKHG2 FBXO25 FLOT1 SHPRH DGKK TMEM161B RAB36 OSBPL10 SYAP1 ZC3H6 RNF135 PWWP3B ALMS1 VGLL3 DCLK1 NRIP3 TFDP2 DDTL TMEM109 STXBP4 MDM4 HPGD FBXL4 RXRB ZNF565 C1orf74 ARHGEF35 ELAVL1 VSTM4 SLC39A14 PEX19 FAM110B MTHFD1L KDM6A SFXN1 G3BP2 CDHR1 POLR3B PEX5 ZBTB39 ZC3H12C CCNJ ZNF354C PPP1R21 ZNF827 RGS17 SLITRK4 NHSL2 SREK1 PANK3 XCR1 TNRC6A OPRL1 PPIP5K2 AKAP8 KCNS2 SALL2 IL34 PRLR SIM1 HSPA12A CCDC38 ST13 RREB1 CCNC FXR1 TM9SF4 MCUB CYP1B1 CD226 PIK3C3 NRXN1 PC PANK1 ZMYM2 TMED10 DELE1 LITAF C1orf198 MAP4 FTMT NOMO3 CNNM1 GPR183 GPATCH2L BMPER RPS4X GJD2 KAZN GNA13 ZPR1 XPR1 GTPBP10 QKI ECHDC1 RFWD3 EPB41L4B TRAM2 CCN4 C17orf78 INTS6 CEP85L ARHGEF2 SGMS2 ORC5 RWDD2B JAZF1 CLK4 XPNPEP3 ITIH5 CELF1 MAP3K13 GNAI3 NEIL1 CHTOP GABRA3 TSPYL4 PPP2R2A CD209 AFF1 TSPAN16 DYNAP NXT2 SH3BGRL2 ELMOD1 COG2 IGSF3 TTC23 CSNK2A2 LPP DCAF8 FGGY KCNJ6 ADCY10 MYO1E NUMB ACSS2 CLDN2 WIPF1 GRIN2B ZBTB34 PABIR1 TNFSF15 TMED3 ZC3H14 ASAP2 SLC71A1 TNFRSF9 SRGAP1 DOCK9 NKAPD1 TESK2 COMMD7 SMAD2 ARID2 USP32 GABRQ VAT1L ACADL CD55 KCNN3 TMX4 RHOBTB1 ETV3 CAMK2D PTPN22 MIGA1 ZKSCAN8 PPP1R9A DDX21 NUDCD1 UCN2 GSTM5 PKN2 KCMF1 FMOD G3BP1 MAGEA12 RNF169 KANK1 ZNF766 KSR2 SERPINA7 HOATZ NUFIP2 GRPEL1 STK32A PPP3CA FRK GEN1 PSMC3 XPO5 GXYLT1 PRKCE SCCPDH RNF25 CHMP7 SRSF10 SRC FRAS1 LRRC8D PLEKHG3 NDST3 UBFD1 STX12 SPATA13 MAP4K5 AMMECR1L CACNA1E KDM5B DYNLL1 SYNJ2 ISL1 HPS3 MEIOC TNIK RTL9 UROS ADAMDEC1 IL17RD THADA DAPP1 AKAP7 REL DOCK3 BOD1L2 PPT1 KIF26A FIGN KCNA6 ATF7IP CACNB2 TSGA10 NPM1 GABBR1 DCTN6 C2CD3 ARRDC3 CDC23 EFNB1 ALB TMEM168 DCANP1 RASSF8 ARF4 VPS26B PDCD1LG2 LSAMP USP2 RAD51D PSMB11 VEZT EIF4EBP2 SSR1 CEBPA SLC30A9 ME2 AP2B1 HLA-A EFHC1 RICTOR RGS4 PSMA7 PPP2R5C FRAT2 SERTAD2 MAGEA1 ZFP30 PCDH9 MBOAT2 RBM5 COPS5 MMP16 HS6ST3 THOC2 SATB2 KLF7 SLC25A35 MAP3K7CL KLF3 ZNF765 HLF SYT6 GLT6D1 NEK9 NCBP3 FSD1L HIF1AN ALG13 ITGA11 HOMER1 CYP51A1 JMJD6 C22orf39 PPP1R7 MYH9 FAM222B ABTB3 FCGR1A TIA1 PCDHB14 STRC TMPRSS11F MCMDC2 GSTM4 MBNL3 SNRNP27 RTL6 CD200R1L SYN2 ST18 AHCYL1 MAPKAPK2 SCN3B DNAJB14 QTMAN ARL5B RGS22 ADAMTS1 TRPC3 IDI1 PSMB5 CYB5R4 MTREX CDC50B HERPUD2 TIFAB NR5A2 LATS2 DYRK4 SP4 ZNF836 POLDIP2 IL5RA TBCEL GDE1 CYP19A1 FAM217B SERPINA5 SEC24A PRDX3 GFPT1 RNF144B FBXL20 PLPPR2 PREB PTPN14 ELAPOR2 HSD17B6 KIAA1549L NHS TMEM43 CDKL5 DGKH WASF1 SOX11 CRYBG3 SEMA6D ITGAV ADH4 MED24 MINAR1 OTUD7A ENY2 EXOC6 DCTN5 ACTR3C RDX SELENOI USP6NL MTURN SAMD9 CCDC85C TACC1 GPR63 EPN1 CSN1S1 UACA RAC1 PAX9 NSF PLAAT3 RAP2B ARID1B DNPEP TFRC FMNL2 JCAD CEACAM6 MAGEA2
Column: media-9.xlsx-GENE_all-Unnamed_2
Caption: the total 64 miRNAs identified, 50 had targets commonly predicted by all three software (**Supplementary Table 7**)

Genes (312): CAMK2D MAPKAPK2 PDE4D DCAF6 DUSP7 ZNHIT6 SERTAD2 HTRA1 MAGEA2B RSBN1 TSGA10 ATP11C AXIN1 TNFSF14 ZBTB7C DPY19L2 MAGEA9 ENY2 RIMS3 SH2D1A ZFP30 KHDRBS3 FOXD4L6 NXPH3 SEMA6D PWWP3B FGF7 PPP1R7 IVNS1ABP TESMIN FOXD4L1 DENND6A JMJD8 ZFP36L1 MAGEA2 PRKAR2A NR2C2 LYN NOS1 JMJD6 BAAT CHMP7 MAP1B ELAVL1 PPBP PDZD2 RGS4 WNK1 HSD17B6 TTF2 DRC4 CHST15 GCH1 LATS2 ZBTB21 RBCK1 VAV3 NCALD ABTB3 LBH CCDC32 MAGEA12 FOXD4L5 SINHCAF THOC2 XKR6 BABAM2 FOXD4 ASCC1 PAX9 TMEM43 CLDN2 NSD3 WAC FLOT1 PCBD1 MBOAT2 SLC1A2 CDC23 ATL2 CIAPIN1 SEC24A TMEM168 WDR5 SNX4 ST8SIA3 ATP13A3 MCMDC2 C1orf210 DTD1 ASH2L RAB9B TIGAR GLUL ARHGEF35 A1CF TMEM161B SLC71A1 PAM USP28 FRAT2 OSBP2 TENM4 NUP153 MAGEA1 PRKCE RAC1 KANK1 TESK2 ATF6 YWHAE RITA1 EGLN3 TM9SF3 CEP85L HLA-A ARHGEF2 PPHLN1 CSMD1 RAB5B AK4 BEST3 RNF144B SLC6A6 SATB2 IGSF11 ACAA2 TNFRSF9 TCF12 DAPP1 RASA1 SIDT2 KCTD21 PRKCB SLC5A3 AMOTL1 TBX19 JAZF1 IGSF3 RNF144A UACA MYH9 TMEM74 JCAD MBNL3 KRTAP24-1 IL34 TMEM145 KCTD20 UBXN10 IL1RAP MAP3K1 MTCL2 VEZT RETREG1 CREG1 NCSTN APBB2 PPP1R9A ZNF384 FMO4 PEX5 MSANTD1 PPP6R3 FAM53B LITAF FBXO33 CSRP1 PLXNA4 STARD13 SNTB2 TMPRSS11F KRT6A ADAMTS1 ZNF805 DMD HIF1AN MAP4 SGMS1 PIK3C2A PRDM11 VPS26B ZFHX4 PCDH10 MGAT1 OXSR1 TIMM10B ECHDC1 EIF5 ZNF74 ZNF512 CCAR2 GTF2E1 TBXA2R ODAPH HEYL C17orf78 CRYBG3 NFIC PCMTD1 ZC3H12C SIRAL2 FHIP2B TYW5 GPR183 ZIK1 CYREN MIGA1 C19orf12 YLPM1 KDM5A MAGEA8 PAX5 SEPHS1 HCN1 GLB1L SRD5A1 MORN3 STK40 SLC2A4 PRKAA2 MINAR1 MUC21 VAPB PAFAH2 PDZD4 GXYLT1 PCDH8 AHCYL1 TMX4 EDNRB DPY19L3 CLASP2 RWDD2B BTBD3 PPT1 HSPH1 PSMB11 PTGFRN FXR1 DEPDC4 E2F2 RDX PC MAPK8 BAHD1 NOL7 CDC50B MAGEA9B TNS1 PTPN14 NUFIP2 VPS53 NDRG3 PANK1 GGA2 LRRTM2 CACNB2 SMUG1 SYDE2 SLC35A2 FNDC5 OAS2 CALR CNTNAP4 AGAP1 ZBTB20 STAU2 TTC23 IDE GCLM AKAP7 FOXD4L3 PPP3CA SMARCD1 TACC1 BACH2 GLT6D1 HOMER1 NSF RHOBTB1 CCNT1 ANKS6 KIAA1549L TFRC CLOCK FAM135B IGFBP7 OPRL1 RREB1 POU2F1 CRYBG1 XPR1 C1orf74 PARP1 RTL9 SH3BGRL2 PNO1 FZD3 DENND4B SEPHS2 NUMB MDM4 DCBLD2 UTS2B SSH1 STX12 TSLIG2 ZNF250 YWHAH STK32A NR5A2
Column: media-9.xlsx-GENE_all-Unnamed_3
Caption: the total 64 miRNAs identified, 50 had targets commonly predicted by all three software (**Supplementary Table 7**)

Genes (790): C2CD3 C2 ABCG8 ZDBF2 GOLGA6D HNRNPAB B3GNT5 TOR2A CSRNP2 SATB1 RBL1 CHFR ZMAT3 VPS13B MIMS1 NCAPD2 ISY1 ME2 ZNF691 ANO9 MECP2 CHAF1A ARFRP1 TEP1 NFIC UEVLD PDLIM7 NAV1 SCD GCFC2 HRH2 POLR2J VWA5B1 PRKAR2A FKRP ZNF605 PLEKHG5 A1CF GOT1 VPS45 DLG1 SMAD4 HLCS SLCO2A1 CDS1 DNAJC13 IFRD2 SLC7A6OS TARBP2 USP49 CPD MOB1B DCUN1D2 TMED7-TICAM2 PIMREG GIGYF2 LDHC SPARC SPPL2B TERF2IP SEC16B BMAL1 SFI1 STMP1 PTPN14 NDRG4 USP6 SEMA4F PARP11 OR56A1 SERPINA1 TMED10 FOXP2 CDC5L ELP2 NMNAT3 RNF44 RFC4 URB1 APOL1 ATP1A4 AK7 EIF4G1 CCDC152 SLC24A4 SHISA5 CAPZA2 TIMP2 ZNF783 ECE2 GPR132 ZW10 CEP250 UBE2K GALNT6 OR7C1 KIF13B CHIA CAMKV ADAMTS8 SYT9 ZC3H7B PNMA6E ZNF544 TFDP1 RIC8B TMEM132E ATG13 CALN1 CDC25A KIF16B ABCC8 COA7 TTC39A WNT2B MGAT1 GOSR1 PTP4A3 NAA40 PBX1 PLAC9 MICU1 KLK8 ST3GAL6 CDC25C NFAT5 PKP4 MDH2 ABRAXAS1 RAB26 ERICH1 PRDM15 ANKLE2 UBN2 SLC6A3 ZRANB3 IL17RD FTO DDX49 MLANA BSDC1 CTC1 NCBP3 DENND6B INTS4 OLFML2A IST1 VAC14 NR2C1 RNF24 WFDC5 MLLT1 GABRD TAOK1 PITPNM2 NOPCHAP1 HM13 LPIN1 RALGPS1 LRFN3 RASSF2 SNRNP200 STOX2 OBSCN SLC8A3 ACAD9 ZNF396 ARMC5 RORC LMBR1L IPO11 HIF1A CARD19 PRSS12 SLC7A8 DGKD ICA1 PAPOLA PLEKHG3 ATF3 CFH HS6ST3 SENP1 MIPOL1 HAPSTR1 GAPDHS CFLAR ARMC9 FOSB CTSS FCAMR SLC25A18 ACVR1B POU2F1 MED1 CREM C15orf40 CYFIP1 S1PR5 LY6H EIF3H OPRM1 RND1 ERGIC1 PSMF1 NHP2 PPIL2 VNN1 TRRAP TOX4 NOL4L ASB7 PLEKHG4 MARCHF5 FBXW9 FOXL2NB PKN1 SMG7 TMEM164 ATP8B1 CDKL5 LRP10 FMO2 RNPS1 PLCG1 EPN3 CLN5 SLC7A2 RCSD1 TREML2 SYT14 HOMER2 RBM25 FAM13A MTNAP1 SEC22B GALNT2 EXOC3 GLDN MAPKBP1 TMBIM4 FARP1 ELOVL2 GRIN2B PPFIBP1 PARD3B JAM3 APPBP2 ZBTB40 TSC1 DHRS11 VWDE MTARC1 TSNAXIP1 ADAM33 RBM23 HCN4 DDX6 CPEB2 SYT7 KLF5 PEX10 LTB4R TRPM3 RIMKLA CSNK1A1 NKD1 SMARCA4 ITIH5 GFOD2 ANO7 SGCZ SULF1 CARD16 FYRD1 THADA MTREX POLR2G KCNA2 ARSD ANKH KLHL29 TMEM11 RUNX3 CLIC4 ABHD5 C21orf91 ZNF620 OGFOD3 PANK1 PYGB LETM1 TRAF3 FZD3 GPR107 NECAP2 BMPR1A TRMT11 CELF2 MMS19 NEMP2 COBL MSRB3 PCDH9 GBX2 SHB RNASEH2B SSH1 LETM2 TOMM20 KCNK12 FAM177A1 CYP26B1 FRMD6 AMZ1 TF POLR1B AGPS NRP1 ZSCAN25 MTMR14 CHCHD3 STK32A WNT10B RAB11FIP1 TTC7B NTN1 CHST9 SF3B1 MAFK PSD3 CASKIN2 ANK1 ATXN7L1 VILL ALDH3A2 CLINT1 ARNT2 INO80 MPDU1 CALML4 ABAT STMN4 GPAM VEZF1 PCDHGA12 TP53BP1 CSNK2A2 LMNB2 JPT1 KIAA1549L POFUT2 IFNAR2 TTC31 FGFR1OP2 TDG RNASE13 SKIC3 FKBP14 TTC12 MYH11 CPM CHST6 TSPAN12 RPL31 CCNJL SCN1A DNAJC10 MAN1C1 PDZD4 SEC63 MTCL2 RAB36 PPP1R37 KLRG2 TCF20 HCN1 SPOCK2 ATP2A2 FGFR2 PDE4D CASP9 SYT2 RAB3D CNNM3 ZNF699 ZFYVE26 ZNF23 OXSR1 PRPF40A PRCD CYP46A1 PSMA6 PIAS2 NIT2 DIS3 HAUS3 OAS2 PNMA6F CNTNAP3B TMEM80 GRAMD2B ASXL3 SLC22A11 CDK5RAP2 UCHL1 LEPROT PGGHG TXN2 UAP1L1 RAD51C GLTP XRCC3 BAP1 RPAP2 CDK15 CNN2 TLR4 TSPAN11 GLYR1 TRIM56 AGO2 NFE2L1 ARHGEF1 RS1 SNAPC3 ITGA7 ACTR6 ARID5A TEKT1 ANKMY1 TAGAP UVSSA DHCR24 RB1CC1 TFRC TMEM179B SUSD1 APOBEC4 MTHFSD MRPS26 DOK7 ZC3H14 FOXK2 NFIA PRKCB SPA17 MTMR10 CALCOCO1 AFF1 PCDHGC5 ZNF250 FOSL2 PDE4C TEPSIN ASPA CASTOR2 SLC37A2 SMAD3 CX3CL1 MRTFB CREB1 JAZF1 APOL4 CENPC COL4A2 RAB11A ARFIP2 MAGED2 POLR2C HSD17B13 ZNF496 ABHD14A-ACY1 HS2ST1 PPFIA1 UNG GLI2 PLA2G4F ATRIP WIPI2 ADAMTS14 PSMG4 MLXIP SPOUT1 NECTIN4 TCL1A MAPT MTHFD2 H2AC6 SEL1L2 MAVS FAXDC2 PLEKHA1 SMYD4 ALG9 MYO5C DDHD1 MXD4 MCAT LRRC8E VCL SIK3 ERMP1 TRAPPC11 GPD1 EFHC1 ATP10B TMEM62 SLC22A23 STAC RNF157 FBXO22 WASHC4 AFAP1 LRP8 IPO8 SACK1F ABHD17A NAMPT PPP2R2B PCDHGC3 ERN1 DLG5 DCAF1 ADO CCDC97 BRF1 PNMA6A BRD3OS RAPGEF3 MGST2 RBM4B IRS1 MUTYH ATP8A1 KIAA0513 PARP6 CD53 CERK CLIP2 SMIM35 ZNF154 NEO1 POFUT3 ZNF471 NCOA2 MAP3K13 SLC38A11 CCDC85C TBR1 ZNF629 UBE3C UBQLN4 ACY1 CORO1B TJAP1 ANKRD11 TAOK2 CDH7 COMMD4 ARFGEF1 EPB41 TMPPE ZNF483 NLRC5 GOLGA6A P4HB TAP1 POLE RHOBTB3 PLIN5 CDCA7L SNRNP70 SRGAP2C PHGDH ZNF445 RIN1 ACE FAM234A CTXND1 ZNF475 SOCS5 ALKBH5 THEM6 SELENBP1 P2RX6 ZFP92 ASB6 ATP11A ODAD4 SLC60A2 SNAP91 PRSS23 C10orf67 NSDHL FEZ1 RSKR GLIPR2 ELP4 BLM SRPX2 MED9 PLCXD3 LRRFIP1 EGFL7 PLEKHB2 MYO6 PLA2G2C PTGIS NRSN1 CPT1C IGSF1 WTIP LSM4 CACNG5 BRD9 SPTLC2 RSPH9 AJAP1 STXBP4 RXRA ETNK1 LRAT FLNA LRRIQ3 COL20A1 UNC13B CREBRF TKTL1 ARHGAP4 TMEM132B DMAC2 UNC5B SUGP1 SLC7A1 GORASP1 SLFN5 RUNX2 SFXN2 PURB HELZ USP12 DRC8 TPRG1 TMPRSS7 DIPK1C DPP9 MIER1 WNT10A KLF7 TEX2 HAPLN4 MIEF2 NAALADL1 OGN ANKRD33B OR52A1 ADRA1A ANKRD9 ADCY2 PAX9 NR3C1 GPR174 CHORDC1 SLC16A2 VHL UTP3 KLHDC8B DAG1 SDHC PAX5 SNX27 STK35 CCNT2 CENPV MED20 GNPDA1 RAB32 MRPS25 FASN GUCY2C PCSK9 CHD7 PCDHGA1 ZBTB43 TWNK SARM1 MGRN1 LGI2 CDKN1A CCR4 SYNPO2 MGAT3 MYRIP RPL10 ZEB2 MSH5 STAM TXLNB BANP DEXI PCYOX1 MAPK14 TPP2 NIBAN3 MTAP ARFGAP2 MYSM1 EFHD1 TSPEAR SETD6 DCX OGA ANKUB1 NT5M TMEM168 TRABD2B CARS2 SPATA13 RDH13 LMTK1 MED22 ZNF778 IGF1R CORO6 IGF2R OSBPL2 NINJ1 JADE2 PHKB SLC35E2B MORC2 EXOC4 QDPR AKAP6 KIZ TTC38 FHIP2B ATOH8 MEX3B ZNF66 TMEM18 DISC1 CCDC88A SMLR1 SYNE2 PTPRJ RNFT2 DYRK1A TLK1 RIC3 KRABD4 ZNF263 MYO19 BBS12 HOXC12 SLC17A5 CAPN8 CLSPN MFSD1 DAW1 KDM6A TRPS1 ABCC12 DGKI TMEM108 KNOP1 RTRAF MS4A4E RNF216 PSEN1 EPHB6 ABCD4 MKNK1 ZZEF1 ZNF211 ADAMTS12 DERL3 PPP1R12B CAMKK2 SLC25A37 PTPN1 ARID3A SLMAP IYD SPHK2 SLC2A6 RAPGEF5 PRKCA SEMA4D
Column: media-9.xlsx-GENE_all-Ov_miRNA_EV_2
Caption: the total 64 miRNAs identified, 50 had targets commonly predicted by all three software (**Supplementary Table 7**)

Genes (885): HR CAST LIPG TMX4 SIRPB2 HEMK1 SLC26A5 DCDC1 DEUP1 BSN MYRIP KIF20A FBRS KAT6B HAUS8 DISP2 DBF4B NFAM1 FBXO41 MEGF9 DUSP6 CD96 ABCD4 HNRNPA3 ELMOD3 FLT4 RRM1 NMRAL1 CHD7 G6PC3 ADHFE1 PRRC2C SPSB1 ARID3B GPR61 GNAI2 TGFBR2 COLGALT1 HSF4 MINK1 C4orf50 PPFIA4 MAP1B TBC1D9 ZNF544 MCM2 GABBR2 CAPN1 FGGY PICALM IL13RA1 PHLDB1 EIF4E2 HNF1A C6orf136 HMCN2 MYCBP TOP3A EXOC4 PRDM16 ARID5A FTL PRPF38A DGKB CDK5RAP2 WNT10A PPM1F PCDH18 XIRP1 LAS1L RAN MECP2 STK16 TCF20 SYT2 UBE2D4 SNAP91 ALDH1A2 TMEM229B PTPN14 PANK1 FAM3C RAB5B KLF5 LRP2BP ATG13 NEUROD1 FHDC1 SLC16A2 PLEKHG3 KANSL1 COL13A1 SDHC SEC16B SIK3 KCND2 NECAP1 PLCG1 FAM234B MAS1 TET2 BRD2 CASC3 GRM5 AIDA KNOP1 ZNF675 SMG5 ZBED3 GPHRB MOB4 ZNF81 IL10RA SLC20A2 CENPV SPRN LARGE1 COL26A1 DNA2 CUEDC1 SLC39A3 THSD4 TET3 DISC1 ANO7 DDIT4 HEG1 FRMD6 LILRB4 DNAI2 DNHD1 CREM BMAL1 TMED3 UNKL NCR3LG1 PPP2R5E CALCOCO1 RRN3 PLEKHH2 KPLCE BBS4 CNNM3 STK32A MRPS23 NT5DC2 BAP1 FUNDC2 MTAP KSR2 HSD17B11 MYO18A IPO8 RIMS4 MAX CNOT12 TSPAN31 TMEM129 ZNF211 ALS2 LEF1 LTB4R GBA2 EPHA5 AGO1 HUNK PTN ELL RUNX2 TGFBR3 LRRC41 MAPK1 CSNK2A2 MYLK2 GNA11 PPFIA2 ELOVL4 CFAP263 SLC24A4 SLC7A2 CCDC88C FAM193B ABCC5 NQO2 PIAS2 ELMO3 TBC1D30 MR1 BRWD3 CREB3L2 ARL6IP5 USP6 RBM47 CPXM2 KMT2C SRGAP1 CACNA1E PHLPP2 TRIM2 ZNF773 ATP6V1H NKAP KLHL31 SEC24D ERG28 DLG3 EDA INTS4 BACE1 ADO RAPGEF1 CTNNA3 MPDU1 CD276 SIGLEC14 TNFRSF8 DGKD SUSD1 TPRA1 TYRO3 SH3GL3 MAT1A LRRIQ3 RLIM GALNT6 VAC14 DIMT1 STX5 WIPI2 VPS28 IP6K1 GK5 PTCH1 GRPEL1 RSL24D1 AMER3 HIF1A CIMIP5 EHD4 CRACR2A ATP10B ACTR6 SLC25A27 ADCY4 SEZ6L ZDHHC16 CREBRF EVC2 SELENBP1 SYT9 SHPRH EFHC1 DIPK2A VPS25 PDGFRB CASQ1 SERF2 IQSEC1 TATDN2 B4GALT4 SARM1 SHISA5 PBRM1 TACR3 ANKRD6 SRP68 SARAF PDS5A TMPRSS7 DGKZ POM121C NCAPD2 PKM PHC2 SACK1H NUP85 PNMA5 LPP SMG7 CDK11B ZFAND3 TGFB1I1 GPATCH2L HYOU1 ADSL KLRG2 DGCR6 AVIL SLC2A6 DDHD1 GOLGA1 SYT14 LMTK1 HADHA CACNA1G FLNA NOVA1 ESS2 ROPN1B RFX3 ABHD12 USHBP1 SNX8 PPP2R5D G3BP1 ATP2A2 ZG16B TMEM170B MTMR10 KDM3B PRSS12 ZSWIM8 HNRNPL NMNAT3 CEP250 VSIG8 FNBP4 IRF2 KLHL34 BAALC CYB5R5 ELAVL3 SRSF5 SEC22C MED13L ZDHHC22 DNAJC10 ALKBH5 MAPT SPRYD4 DBNL GALNT9 CYB5R4 DNMT1 FOXP2 CALCOCO2 KCNK3 MYO15B ESYT1 RNF121 LVRN FBXO7 PURB RALY COL20A1 SLC25A37 PPP4R1 WNK4 RFC4 ADAMTS12 SYNPR DHDDS ZFTRAF1 ATP4B CAPRIN2 EFNA1 SFTPA1 PAK3 TEP1 NUBPL TXNRD1 CAMK2G GRIN2B SRL STUM SF1 MAGED2 CUL1 ZNF638 TARS3 ENPP2 PAPLN CABP2 PLCXD3 FZD3 ABCD2 PHKB FRMPD4 DENND4C GPHRA TTBK2 C6orf89 CORO1B CDK11A PLEKHM1 FGF1 TBC1D28 ELF4 CD53 U2AF2 TMEM177 ADAMTS6 RXRB AGO3 FLYWCH1 PRKCI TMEM132B NSDHL PRPF38B S1PR5 ZNF143 DCK MTHFR SUPT20H TAB2 USP6NL FBXO46 SEL1L2 SLC16A12 NCOA1 ARL5B DNAJB12 FOXO1 VPS53 MAGI1 GALNT17 PKP4 CCDC91 NPAS4 NUDCD3 DRP2 NFKBIB TMED7-TICAM2 DOCK9 WWC1 AR HEBP2 TSPAN11 MTMR14 DIO2 KIF23 MAP3K13 PCDH19 CHST9 ERCC6L2 STOML1 TP53INP1 DCAF1 DNAL1 POLR2J2 IGSF1 GLRB WNT5A ABLIM3 ZCCHC17 SLC22A6 STC1 TUB MTREX RBMX SEMA3F THADA GAS2L2 VEZF1 PARD3B NHSL3 ANKS6 PPIE HERPUD2 TCF7L2 RNF157 ENAH RAB3B ZFYVE19 ZNF618 CCDC85C ITGA7 HEATR6 NAV1 PIP4K2B C2 DHX30 ZCCHC2 MAP3K10 SPATA16 HIPK2 AKAP6 DLG5 FYRD1 OTUD4 CEP95 SMC1A KIAA1614 MRPL48 CTNND2 MORC2 GPD1 RBM34 ZBTB42 HMCN1 PRKCA COL11A1 SPDYE16 CBL C9orf43 DCAF7 LAMP3 MLLT1 PHF3 KPNB1 FH GATAD2B ANKRD11 DAPK1 MIEF2 VRK3 ACSF2 ACIN1 P4HA2 TSC1 FKBP14 MFAP3 JMJD4 BABAM2 ALPK3 TRPS1 UTP3 TIMP3 CA9 DPP10 TARBP2 ERCC2 NCAM1 MAP2K4 SMARCD3 DST PTPN13 IL24 PID1 CCDC77 SPRY4 RTL10 TFRC WWC2 KMT2D POLE CCNJL PRMT9 FBN1 CCDC152 NFE2L3 TTLL11 AMFR ATG2B ZNF76 PLEKHG1 TMEM178B SEL1L3 ARHGEF40 TBR1 CARMIL1 MPHOSPH9 SLC36A4 EVC TEX261 CYRIB REV1 ORMDL3 ADCY2 PTCD1 LRRC36 MMS19 BBS12 PAFAH1B2 NSFL1C STARD9 GYG1 CDC42SE1 ARHGAP30 TEX2 SCYL3 CYP2S1 IGF2R DCUN1D2 SLC17A5 PSMD11 PHF8 DAGLA STAT6 FSBP TAF9B PODNL1 ANKAR HACD1 SPTBN1 CHAT LRRC55 RFX7 RGP1 MAGT1 ZEB2 ARIH1 HELZ C2orf72 NWD2 ALG13 SRRT TMED10 PRCP PPM1L MAP3K3 ARL10 SLC30A10 KRT74 SPTBN4 ODF1 KLC1 PPEF2 FAM234A CFH GNAI3 ACTR5 KDM2A ERMP1 WDR31 SLC4A3 ZNF609 RNF216 SNX30 PDE7B ATP6V0E1 MPDZ CCDC43 OSBPL1A L3MBTL1 CAMTA2 HM13 MFSD1 NSMCE1 DUS1L SLC25A24 NCBP3 CTIF EPHB6 KMT5B NIT2 NAA25 ACSS3 UNC5A CYP46A1 CELF6 STOX2 TTC8 FREM2 UIMC1 TXLNB EMSY RNF130 KCNQ5 FOXP1 MUS81 ABCC6 ANKRD39 SCN9A SFTPA2 MAPKBP1 MXI1 RNF38 SPATA13 SLC25A32 NRIP1 ABHD16A SOX11 CNTNAP5 CEP170B DAB1 SEPTIN4 AMOT SH3TC2 RPAIN FER1L6 WWOX CFL2 TIMM23B GRIN3A RARG ATP8A1 HCN4 SNRNP70 CDK13 ADAM22 HNRNPK RALGAPA2 DAW1 CPEB2 MIPOL1 ACVR1C BCL9L MOSPD3 SAXO6 DUSP7 CNKSR2 RTP4 PHOSPHO1 PGGHG ZWINT ZC3H12B CCDC191 PRTG FLRT2 RPL10 LY6G5C CNTROB PPP1R12B HIF1AN VARS1 SFXN2 SLC22A9 BTAF1 CLEC16A TOP1 CSNK1A1 RASL10B NFE2L1 KPNA4 SACK1F CYP39A1 FAM193A HYDIN ASAP2 SLITRK5 RPAP2 IKZF4 TTC9 SKIC2 RAP2A MYH14 TAOK1 AQP2 NEDD8-MDP1 GPBP1 RNF146 MYLK LSM14A DMPK PPFIBP1 MRPL38 RIMS3 EPM2AIP1 MARCHF9 ST3GAL3 TESK2 DTNA MYO19 NUDT3 C2orf68 ZNF23 LIMK2 IST1 RNF169 ICMT AGPS AFF4 POLR2C PTEN C22orf39 TNKS2 AP2A1 BCL2L13 METTL17 TSFM EIF4G1 BCAR1 BACE2 SMARCC2 USP54 C1orf21 ZC3H14 MROH7 RPLP0 FOXE1 SMCR8 NCOA5 RPS6KA5 VPS37A STEAP2 GOLGB1 HNRNPF DCX SLC22A11 MON2 CHRDL2 ANKRD52 MECOM ERBIN RICTOR NTN1 ACAA1 THEMIS HNRNPUL1 SPTBN5 SNX33 BAIAP2 CAMK1 TDRD3 COL19A1 NPEPPS PIMREG TMEM39A CIITA UBXN10 FRYL POU2F1 ZW10 ZC2HC1C FZD4 TESPA1 NONO PARL ALS2CL TOGARAM2 DTNBP1 ELOVL6 ZNF362 SPDL1 GALNS SYT5 ARHGEF37 CHST11 TLK1 POLM GPATCH4 BRD9 ZKSCAN1 UPF3B AKIRIN2 MCFD2 C4A SNX27 LEMD3 UNC5C PCARE TIGD5 KIF12 DQX1 CSRNP2 TAF15 TFDP1 TTC7B PNLIPRP3 PNPLA5 PPIA GARS1 KHNYN UROC1 GIGYF2 POU2F2 ST8SIA5 DSTYK SLC30A1 SP140L UCHL1 RIC8B SEPHS1 OSBPL5 DPY19L4 SGCD IQGAP2 DIAPH2 ARHGAP42 NCS1 TSHZ3 WIZ FMOD MFGE8 PCBP4 UNG SLC24A2 VSIR NHSL2 SYN2 WNT2B MMP14 MAML2 PPP4R4 ANKRD44 FAT3 HIPK3 GATM GLYR1 FMNL3 RAD54B CCDC88B FHIP2B NFAT5
Column: media-9.xlsx-GENE_all-Unnamed_5
Caption: the total 64 miRNAs identified, 50 had targets commonly predicted by all three software (**Supplementary Table 7**)

Genes (237): ACVR1C FOXO1 NFE2L3 ARMC9 MED22 CAV3 RAB32 SYNPR NCBP3 MAP1B VKORC1L1 NAV3 CREM PRKCA SLC17A5 MAP2K4 RYR1 CDC42BPA VEZF1 DCAF1 ARID5A CUEDC1 BAP1 SPRN AKT3 ASB6 KPLCE IL17RD AFF4 EPB41L2 GYG1 HIPK3 TXNRD1 GLRB IGSF10 GATM PHF8 RRN3 POGK ZFAND3 HOXA4 ZSCAN25 ALPK3 ADCY2 SMARCAD1 MORC2 KCNK3 CHGA PPFIA2 AQP2 TUB CUL1 PRCP PRDM15 ZNF275 MRPS6 STK32A TACR3 LIMK2 SEC22C ERBIN DISC1 PLCXD3 SCYL3 DCAF7 MECOM FGF1 DST LIN7C CDK13 MED13L NEUROD1 SPG7 LANCL2 DTNA ATP2A2 KAT6B MTF1 KDM3A RAN PRSS12 PRDM16 PID1 FGFR2 MSRB3 NCOA1 AIDA TGFBR2 OSM EMX2 BCCIP TXLNB NCAM1 CD53 RFXANK TFRC PNLIPRP3 RUNX2 CARMIL1 NR2C1 C17orf58 ATXN7L3 CHST11 SLC9A5 PVR FOXP1 AGFG1 C6orf89 TEX2 IL13RA1 TRIM2 COLGALT1 TTC9 EVC RGS2 ABHD12 KHNYN CCDC97 SNRK CRLF2 TMED1 SPRED1 KLK8 NUDT14 SEPHS1 ZC3H12B HEG1 LIMD1 MECP2 TRPS1 TET3 MAGI1 PPM1F PTPN2 CBL GRPEL1 FAM234B KRTCAP3 WNT9B PTPN13 RTN4RL1 CNKSR2 FREM2 ZNF699 DLG3 ELMO1 IPO8 TSHZ3 KCNQ5 WAPL DAB1 DPY30 TYRO3 FXYD3 CACNA1E FRYL SLC16A14 SYT7 RNF38 ANKRD13A LPP DNAL1 NCS1 CREBRF ZNF544 TMX4 SLC39A9 PURB WNT5A CAST PLEKHG1 PPM1L TMEM170B POLR2C ARIH1 DPY19L4 FTL TAOK1 FUT9 AKIRIN2 HEMK1 PCDH19 OAS2 IKZF4 USP42 SLC20A2 WNT10A DDIT4 ABCD2 LRRTM2 AFF1 WWC2 GDAP1L1 CSNK1D MYCBP SLC2A6 FBRS JADE1 SPATA13 MOB4 ZZEF1 CXCR5 PPP4R4 PPM1K TCF7L2 FNBP4 TTBK2 SYT14 ELOVL6 LINGO2 FBN2 RAPGEF1 KREMEN1 IPO7 LZIC OTUD4 BRWD3 TOM1L2 DEUP1 SYT9 ZNF704 ARL5B FKBP14 SLC24A4 SYN2 RUFY2 RAP2A CENPO MRTFB GIGYF2 PCARE CENPV TNRC6B RALGAPA2 CCDC43 TIMM23B RNF216
Column: media-9.xlsx-GENE_all-Unnamed_6
Caption: the total 64 miRNAs identified, 50 had targets commonly predicted by all three software (**Supplementary Table 7**)

Genes (642): NPRL2 TMEM86A LRRC46 CLN3 HERPUD1 FOXD2 TMLHE SCN2B FCHSD1 EIF4E2 ARHGEF40 RGS12 C19orf12 STYXL2 PTPN14 SLC9A5 FGF13 MTHFR ITGA9 ANKS1A TMEM184B CDC37L1 GALNT10 EHMT1 IPO4 UBE2R2 GATC EHD1 UVSSA SORD TMED9 FRMD3 MLF2 CCDC80 AFF3 HOMER2 EVI5L GAN MAPKAPK2 POLG2 NALF2 TRAF6 PAPOLA MAPK3 STC2 RAB40C NTRK2 FUT7 DDX54 UBE2D3 SGPL1 POU2F1 SSU72 NIPAL4 FOXS1 RALGPS1 NREP PSMD13 THEMIS2 TMPRSS4 ZNF395 RPUSD3 B3GAT3 VAX1 CFAP97D2 ZBTB7C SARDH MICAL3 CHRNA2 GSG1L MEMO1 PTH1R HEMK1 EPSTI1 RORC NICN1 RAB35 EMB P2RX7 LRCH3 H1-10 NOL4L HERC6 NPTX2 CD7 NDUFA11 RABGAP1 NCR3LG1 SLC7A9 H6PD ZNF546 MARCHF8 BRD4 PIK3R5 YIF1B SYT2 SYT7 NUP210 PTGFRN HDAC7 B3GALT5 ZNF696 FOXH1 CAMSAP3 ATRN AQP6 LGR6 CDCA7 ARHGEF1 GPR68 GGT7 CHRNA10 IRAG1 TSEN54 AP5S1 DNAL4 CNKSR3 SERPINH1 SYNDIG1L LDB3 RNF157 SPATA33 GPC1 ZDHHC24 DNAJB2 ZDHHC11 ABLIM3 FPGT-TNNI3K PLCG2 RAPGEF1 PACS2 NSMF KIZ SLC9A3 PKD1 COL21A1 COL9A1 USP8 CCNJL AKT2 LCOR RBFOX3 PTPRN2 SYP RAB6B LHFPL5 CGNL1 TTC23L MOBP NSFL1C MAPKAPK5 ZFHX2 KCNA7 TNFSF14 OR2A14 RAD51D CAPN15 AGPAT4 THOC5 RNF39 CCDC85C PSEN1 SYTL4 MANBAL PRRG3 KLHL6 NAIF1 KPNA4 OR10J1 UNC13B HPS5 FGFR3 IKZF4 PDE1B ADGRD1 FGF5 ZNF704 NOD2 LOXL3 COL4A2 IST1 LIF ATP1B4 DDI2 DPF2 BEAN1 VPS37C RNF7 RUSC2 DPH2 RIMKLA ANKRD13B TMEM164 DTNA FHAD1 RYBP BCAS4 FRK INTS6 LUZP1 HHIPL1 ARMC9 ITSN1 HSD17B2 CORO6 GPRASP3 DFFA MMP28 MTCL2 BMF ST3GAL5 EPB41 MAP2K7 CEP164 HAPSTR1 CYP4V2 SIGIRR IER3IP1 ZNF555 PRXL2B TYSND1 SAXO1 ODAPH BRMS1 CMTM6 ATXN7L3B LMTK1 RPL28 PWWP3A KCNMA1 CNR2 FZR1 ABCC8 SEMA5A FRMPD2 CEP89 LRP6 SIGLEC12 TP73 SFRP5 SRRM3 TMPRSS13 CNBD2 SYT12 FCRLB FAM78A TEP1 TNFRSF10B ASXL2 CIITA PARVB KHDC4 MSI1 SPRTN IL17REL MYLK4 AIRIM RCN3 SIRT5 FTO TBC1D8B SNX27 ATG16L1 NEURL4 UNC5B ST8SIA5 CYFIP2 GDPD4 GMEB1 MRPL11 AFAP1 CIRBP SNAI3 GRK6 ICOSLG CAB39L UBOX5 SKIC2 PLA2G4F RUFY4 ETS1 FYRD1 CABP7 STAT2 HIF1AN TDG GTF3C3 MLLT6 TMEM161B PGGHG MGLL LRRC8A TBC1D3I CDH16 NUTM2G NIPAL1 CBX7 NFKBIE TTC7A ARID1B GDAP1L1 TMEM39B PTPRO MRPL13 LRRC51 LGI3 PAPOLB PRX IKBKG NFAM1 DNM2 ASB2 DCTN1 CGN TMEM101 GJC1 ADAM11 TBX2 TMEM270 IGF2BP3 APTX SYT5 MFNG CNTROB LRP4 AGO3 STK32B RBM28 WNT6 PXMP4 USF3 MXD4 TRAPPC14 TXNRD2 SP140L NUDC COL11A1 FOXK2 CHRND ZNF707 SIX1 ZNF839 NCBP3 SLC66A2 GNB5 PLCG1 SPATA31D4 C1RL HRH3 TUBGCP2 SFT2D3 BCAS1 STARD13 NPTX1 PTPN1 MRPS9 FOSL2 SH3TC2 PMM2 MSRB3 TSNARE1 CCDC120 SNX8 PPM1F AGR2 CFAP298 CTU1 ZNF773 TRPV3 ITGA8 OR52E5 WDFY2 KIDINS220 TMEM207 NOPCHAP1 NRSN2 PBX1 KLC1 MSL1 NCAPD3 ZDHHC18 PDGFRB FAM32A HOXC6 CRYAA SLC26A2 CFAP298-TCP10L ALG1 DNLZ HS1BP3 FAM131B ARFGAP2 AGAP1 EME2 PLA2R1 SNX33 RFX3 PJA2 ACTMAP ZNF286A ANGPT4 SRGAP3 ARHGAP40 ARL10 TVP23A SAP30L DUSP28 TDRKH IL4R CIT ARMCX5-GPRASP2 EGR3 PCTP EDA CYTH1 LRRC25 HIC1 ARID3A SSTR3 GABRR1 HNMT ISY1 RGS4 PHC2 TXNDC17 HLA-F TTC7B FEZ1 AGGF1 SLC9A8 DCPS CNOT12 CRAMP1 IL10RA ADPRHL1 CCNDBP1 PHYKPL CRTC1 ALDH4A1 CDC14C MAS1 FRMD1 CAMKV ADCY9 OR52A1 ZFYVE1 SLC6A6 NAV1 SBNO2 APOC4 CLTCL1 CYP11B2 CD72 HDDC3 DHRS11 KANK2 SLC25A48 BCKDK ZNF814 TPST2 SLC25A25 TBC1D10C SERPINA5 KCNMB1 PET100 PLEKHG3 HPS4 TEPSIN MAPRE2 ZNF250 SIGLEC7 OTOG HDAC5 STK24 ARFGEF3 ERCC3 OR2I1 SLC38A12 SERTAD3 CD2BP2 ZNF780B MED27 KMT5C ZNF699 PLD4 SLC18A3 SMARCB1 SSC4D TIRAP SELENON CDKN2B TUFT1 LRTOMT PASK MLC1 METTL21A ADAM18 POFUT2 CRY2 PRLHR EPN1 DCAF7 SEMA4D SIX5 RYK SLIT3 CYP26B1 GNAO1 SPECC1 AQP12B GTPBP1 MUC5B TMEM63B NKX2-3 PLEK CRB2 SLC60A1 ZFP92 FAAP100 PLB1 REM2 PSMD7 TNFAIP3 PIGN LRRC9 TEX51 KLF13 USF1 COL5A1 PARVG C2CD4C RCVRN CRYAB RAB3IP KXD1 ARNT2 NUPR1 FGFR1 NNMT DCX ZNF263 XYLT1 TEF SCARB2 PTGES2 DAPK2 AMER3 TSR2 KCNC4 FURIN COL6A6 DPM2 CDIPT TMEM138 KCTD13 TBC1D16 TTC21B SEC14L2 UNK DPH1 MYT1 DDX31 DUSP15 R3HDM4 TRIL CSNK1E CTDSPL TFEC TMPRSS7 KIAA2013 SLCO5A1 PLGLB1 OAZ2 LONRF2 ACSL6 TOMT ESPL1 KSR2 SPATA31D3 CEP41 EPHA2 HMSD PRMT2IP BDH1 PSME4 DDX42 NLRC5 DGKH CCDC134 FBXL5 USP6 LARP1 APOBEC1 MVP TMEM108 LSM4 CACNG5 TSEN15 NCKIPSD CYB561 ENDOV DHX33 AARS2 NSD2 CFLAR PODXL LRRC15 NAA60 SRCIN1 TMEM179 TAX1BP1 TCF23 GDF7 ANKDD1B HCN3 LEPROT ST3GAL1 CC2D2A CHAMP1 EPHB2 CDK13 ADCY1 ZNF792 LRRC8B PSME2 TPM1 STRC ZNF746 UBE2I HOXB3 EFHD2 PDPR C12orf42 STMN3 NRM SCUBE1 SLC30A7 ARHGEF39 GPR157 IKZF3 MAPK10 AKAP13
Column: media-9.xlsx-GENE_all-Ov_miRNA_EV_3
Caption: the total 64 miRNAs identified, 50 had targets commonly predicted by all three software (**Supplementary Table 7**)

Paper: PMC10245807 (part 1 of 20)
